Paper: PMC7726211
Source: Rummagene, which extracts columns of genes from supplementary tables. Genes are given as human symbols even where the study used another organism, and not in the table's order.

Column: fcell-08-588050.nxml--Genes
Caption: Switzerland. GAPDH was used as an internal reference. The primer sequences are shown in **Table 1**  Primer sequences for RT-PCR analysisp53p21WAF1/CIP1p16INK4aCyclin A2Cyclin B1Cyclin D1TGFB1SMAD3ID1ID3PIK3CGPDK1PLK1GAPDH
Genes (9): GAPDH, ID1, ID3, PDK1, PIK3CG, PLK1, SMAD3, TCEAL1, TGFB1
